Paper: PMC12067993 (part 2 of 3)
Gene lists read by software from the paper's tables and supplementary files (Rummagene). Names were converted to human gene symbols, whatever the organism studied; row order is not kept.

Column: Table1.xlsx-4_Graphing_data_for_Figure_2-Graphing_data_for_Figure_2_Herb-compound-target_network_of_GBD; Table1.xlsx-4_Graphing_data_for_Figure_2-Unnamed_6
Genes (1178): AAK1 ABAT ABCB1 ABCC1 ABCC9 ABCG2 ABL1 ACACB ACE ACHE ACKR3 ACLY ACP1 ACVR1 ACVRL1 ADA ADAM10 ADAM17 ADAM9 ADAMTS4 ADAMTS5 ADCY1 ADCY5 ADK ADORA1 ADORA2A ADORA2B ADORA3 ADRA1A ADRA1B ADRA1D ADRA2A ADRA2B ADRA2C ADRB1 ADRB2 ADRB3 ADRM1 AGL AGPAT2 AGTR1 AHCY AHR AKR1A1 AKR1B1 AKR1B10 AKR1C1 AKR1C2 AKR1C3 AKR1C4 AKT1 AKT2 AKT3 ALDH1A1 ALDH2 ALK ALOX12 ALOX15 ALOX15B ALOX5 ALOX5AP ALPG ALPL AMD1 AMPD2 AMPD3 AMY1A ANPEP AOC3 APEX1 APH1A APH1B APP AR ARG1 ASAH1 ATM ATP12A ATP2A1 ATR AURKA AURKB AURKC AVPR1A AVPR1B AVPR2 AXL BACE1 BACE2 BAD BAX BCAT2 BCHE BCL2 BCL2A1 BCL2L1 BDKRB1 BDKRB2 BET1L BIRC3 BLK BMP1 BMP4 BMX BRAF BRD2 BRD3 BRD4 BRPF1 BRS3 BTK C2 C3 C5AR1 CA1 CA12 CA13 CA14 CA2 CA3 CA4 CA5A CA5B CA6 CA7 CA9 CACNA1B CACNA1C CACNA1H CACNA2D1 CALCA CALCRL CALM1 CAMK1 CAMK2B CAMK2D CAMK4 CAPN1 CAPN2 CAPN9 CAPNS1 CASK CASP1 CASP2 CASP3 CASP6 CASP7 CASP8 CASR CBR1 CBX4 CBX7 CCKAR CCKBR CCNA1 CCNA2 CCNB1 CCNB2 CCNB3 CCNC CCND1 CCND2 CCND3 CCNE1 CCNE2 CCNH CCNT1 CCR1 CCR3 CCR4 CCR5 CCR9 CD38 CD81 CDA CDC25A CDC25B CDC25C CDC42 CDC42BPA CDC7 CDK1 CDK2 CDK3 CDK4 CDK5 CDK5R1 CDK6 CDK7 CDK8 CDK9 CDKL3 CDKL5 CES1 CES2 CETP CFD CFTR CHEK1 CHEK2 CHRM1 CHRM2 CHRM3 CHRM4 CHRM5 CHRNA2 CHRNA3 CHRNA4 CHRNA5 CHRNA7 CHRNB2 CHRNB4 CHRND CHRNE CHUK CILK1 CISD1 CLK1 CLK2 CLK3 CLK4 CMA1 CNOT7 CNR1 CNR2 COMT COQ8B CPA1 CPA3 CPT1A CPT2 CREBBP CRHR1 CSF1R CSK CSNK1A1 CSNK1D CSNK1G1 CSNK1G2 CSNK2A1 CSNK2A2 CTNNB1 CTRC CTSA CTSB CTSD CTSE CTSG CTSH CTSK CTSL CTSS CTSV CX3CR1 CXCR1 CXCR2 CXCR3 CXCR4 CYP11B1 CYP11B2 CYP17A1 CYP19A1 CYP1A1 CYP1A2 CYP1B1 CYP24A1 CYP26A1 CYP27B1 CYP2C19 CYP2C9 CYP2D6 CYP3A4 CYP51A1 CYSLTR1 DAO DAPK1 DAPK2 DAPK3 DBF4 DCK DCTPP1 DDX3X DGAT1 DHCR7 DHFR DHODH DMPK DNAJC21 DNM1 DNMT1 DNTT DPP4 DPP7 DRD1 DRD2 DRD3 DRD4 DRD5 DSTYK DUSP1 DUSP3 DUT DYRK1A DYRK1B DYRK2 EBP ECE1 EDNRA EDNRB EEF2K EGFR EGLN1 EHMT1 EHMT2 EIF1B EIF2AK3 EIF4A1 EIF4E EIF4H ELANE ELOVL6 ENPP1 EP300 EPAS1 EPHA1 EPHA2 EPHA3 EPHA4 EPHA5 EPHA6 EPHA7 EPHA8 EPHB1 EPHB2 EPHB3 EPHB4 EPHX1 EPHX2 ERBB2 ERBB4 ERCC5 ERN1 ESR1 ESR2 ESRRA ESRRB EZH2 EZR F10 F11 F2 F2R F2RL1 F3 F7 F9 FAAH FABP1 FABP2 FABP3 FABP4 FABP5 FADS1 FAP FASN FBP1 FCER2 FDFT1 FEN1 FER FES FFAR1 FGF1 FGF2 FGFR1 FGFR2 FGFR3 FGFR4 FGR FKBP1A FLT1 FLT3 FLT4 FMOD FNTA FNTB FOLH1 FPR1 FPR2 FTO FUCA1 FURIN FUT4 FUT7 FYN G6PD GAA GABBR1 GABBR2 GABRA1 GABRA2 GABRA3 GABRA5 GABRA6 GABRB2 GABRB3 GABRG2 GABRR1 GAK GALR1 GALR2 GAPDH GBA1 GBA2 GC GCGR GCK GHSR GLI1 GLI2 GLO1 GLRA1 GLRA2 GLUL GOSR1 GPBAR1 GPR119 GPR139 GPR18 GPR35 GPR55 GPR84 GPR88 GRB2 GRIA1 GRIA2 GRIA4 GRIK1 GRIK2 GRIK5 GRIN1 GRIN2A GRIN2B GRK1 GRK2 GRK3 GRK5 GRK6 GRK7 GRM1 GRM2 GRM3 GRM4 GRM5 GRM6 GRM7 GRM8 GSK3A GSK3B GSR GSTA1 GSTM1 GSTM2 GSTP1 GUSB GYS1 GZMB HAO1 HCAR2 HCK HCRTR1 HCRTR2 HDAC1 HDAC10 HDAC11 HDAC2 HDAC3 HDAC4 HDAC5 HDAC6 HDAC7 HDAC8 HDAC9 HEXA HEXB HIF1A HIPK2 HIPK3 HIPK4 HK1 HK2 HLA-A HLA-DRB1 HLCS HMGCR HNF4A HNMT HPGD HPGDS HPRT1 HPSE HRAS HRH1 HRH3 HRH4 HSD11B1 HSD11B2 HSD17B1 HSD17B14 HSD17B2 HSD17B3 HSP90AA1 HSP90AB1 HSP90B1 HSPA5 HSPA8 HTR1A HTR1B HTR1D HTR2A HTR2B HTR2C HTR3A HTR6 HTR7 HTT HUNK IARS1 ICAM1 ICMT IDE IDH1 IDO1 IGF1R IGFBP1 IGFBP2 IGFBP3 IGFBP4 IGFBP5 IGFBP6 IKBKB IKBKE IL1B IL2 IL6 IL6ST ILK IMPDH1 IMPDH2 INCENP INMT INSR IRAK1 IRAK4 ITGA2B ITGA4 ITGA5 ITGAL ITGAV ITGB1 ITGB2 ITGB3 ITK JAK1 JAK2 JAK3 JUN KAT2B KCNA3 KCNA5 KCNE1 KCNH2 KCNK3 KCNK9 KCNMA1 KCNN1 KCNN2 KCNN3 KCNQ1 KDM1A KDM2A KDM3A KDM4A KDM4B KDM4C KDM4D KDM4E KDM5A KDM5B KDM5C KDM6B KDR KIF11 KISS1R KIT KLK1 KLK2 KLK3 KLK5 KLKB1 LARS1 LCK LDHA LDHB LDLR LGALS3 LGALS4 LGALS7 LGALS8 LGALS9 LIMK1 LIMK2 LIPC LIPE LIPG LNPEP LRP6 LRRK2 LSS LTA4H LTB4R LYN LYPLA2 MAK MAN2A1 MANBA MAOA MAOB MAP2 MAP2K1 MAP2K2 MAP2K3 MAP2K4 MAP2K5 MAP2K6 MAP2K7 MAP3K1 MAP3K11 MAP3K12 MAP3K13 MAP3K14 MAP3K15 MAP3K20 MAP3K5 MAP3K6 MAP3K8 MAP3K9 MAP4K4 MAPK1 MAPK10 MAPK11 MAPK12 MAPK13 MAPK14 MAPK3 MAPK8 MAPK9 MAPKAPK2 MAPKAPK5 MAPT MARK1 MARK2 MAST1 MAST3 MB MBD2 MC1R MC3R MC4R MC5R MCHR1 MCL1 MDM2 MDM4 ME1 MELK MERTK MET METAP1 METAP2 MGAM MGAT3 MGLL MGMT MIF MKNK1 MKNK2 MLNR MLX MME MMP1 MMP10 MMP12 MMP13 MMP14 MMP15 MMP16 MMP2 MMP25 MMP26 MMP3 MMP7 MMP8 MMP9 MOGAT2 MPEG1 MPG MPI MPO MT-CO2 MT-ND4 MTAP MTNR1A MTNR1B MTOR MYLK MYLK2 NAAA NAE1 NAMPT NAT1 NCEH1 NCOR1 NCOR2 NCSTN NDRG1 NEK1 NEK2 NEK6 NFE2L2 NFKB1 NISCH NLRP3 NMT1 NMUR1 NMUR2 NOS1 NOS2 NOS3 NOX1 NOX4 NPC1L1 NPEPPS NPY1R NPY2R NPY4R NPY5R NQO1 NQO2 NR1H2 NR1H3 NR1H4 NR1I2 NR1I3 NR3C1 NR3C2 NR4A1 NRAS NTRK1 NTRK2 NTSR1 NTSR2 NUAK1 NUB1 NUDT1 OAT ODC1 OGA OGT OPRD1 OPRK1 OPRL1 OPRM1 OXSR1 OXTR P2RX3 P2RX7 P2RY1 P2RY12 PABPC1 PAK1 PAK2 PAK3 PAK4 PAM PANK3 PAOX PARP1 PARP10 PARP2 PARP3 PBK PCNA PCSK7 PDCD4 PDE10A PDE11A PDE1B PDE2A PDE3A PDE3B PDE4A PDE4B PDE4C PDE4D PDE5A PDE6A PDE7A PDE9A PDF PDGFRA PDGFRB PDK1 PDPK1 PDYN PER2 PFKFB3 PGA5 PGC PGD PGF PGGT1B PGK1 PGR PHF8 PHKG2 PI4KB PIK3C2A PIK3C2G PIK3CA PIK3CB PIK3CD PIK3CG PIK3R1 PIM1 PIM2 PIM3 PIN1 PIP4K2C PIP5K1C PITRM1 PKN1 PKN2 PLA2G10 PLA2G1B PLA2G2A PLA2G4A PLA2G5 PLA2G7 PLAA PLAT PLAU PLCG1 PLEC PLG PLK1 PLK3 PLK4 PNMT PNP POLA1 POLB POLR1A PON1 PPARA PPARD PPARG PPIA PPM1A PPM1B PPOX PPP1CA PPP1CC PPP2CA PPP5C PRCP PREP PRF1 PRKAA2 PRKACA PRKCA PRKCB PRKCD PRKCE PRKCG PRKCH PRKCI PRKCQ PRKCZ PRKD1 PRKD3 PRKDC PRKG2 PRLHR PRMT1 PROKR1 PRP4K PRPF4 PRSS1 PRSS3 PSEN1 PSEN2 PSENEN PSMA1 PSMA2 PSMA3 PSMA4 PSMA5 PSMA6 PSMA7 PSMA8 PSMB1 PSMB10 PSMB11 PSMB2 PSMB3 PSMB4 PSMB5 PSMB6 PSMB7 PSMB8 PSMB9 PSMC1 PSMC2 PSMC3 PSMC4 PSMC5 PSMC6 PSMD1 PSMD11 PSMD12 PSMD13 PSMD14 PSMD2 PSMD3 PSMD4 PSMD6 PSMD7 PSMD8 PTAFR PTGDR PTGDR2 PTGER1 PTGER2 PTGER3 PTGER4 PTGES PTGFR PTGIR PTGS1 PTGS2 PTK2 PTK2B PTK6 PTPN1 PTPN11 PTPN13 PTPN2 PTPN22 PTPN6 PTPRA PTPRC PTPRF PTPRS PYGL PYGM QPCT QPCTL QRFPR RAC1 RAF1 RARA RARG RASGRP3 RBBP9 RBP4 RELA REN RET RHOA RNASE1 RNASE2 ROCK1 ROCK2 RORA RORC ROS1 RPS6KA1 RPS6KA2 RPS6KA3 RPS6KA4 RPS6KA5 RPS6KB1 RPS6KB2 RXRA S1PR1 S1PR2 S1PR3 S1PR5 SAE1 SBK1 SCARB1 SCD SCN10A SCN2A SCN3A SCN4A SCN5A SCN8A SCN9A SELE SELP SEM1 SERPINA6 SERPINE1 SETD7 SF3B3 SGK1 SHBG SHH SI SIGMAR1 SIRT1 SIRT2 SLC10A1 SLC10A2 SLC13A5 SLC15A1 SLC16A1 SLC18A2 SLC18A3 SLC1A1 SLC1A3 SLC22A12 SLC22A2 SLC22A6 SLC25A18 SLC27A1 SLC27A4 SLC28A2 SLC28A3 SLC29A1 SLC2A1 SLC2A2 SLC2A3 SLC47A1 SLC5A1 SLC5A2 SLC5A4 SLC6A1 SLC6A11 SLC6A13 SLC6A2 SLC6A3 SLC6A4 SLC6A5 SLC6A9 SLC8A1 SLC9A1 SMARCA2 SMO SMYD2 SNCA SNRK SOAT1 SOAT2 SORD SPHK1 SPHK2 SQLE SRC SRD5A1 SRD5A2 SREBF2 SSTR1 SSTR2 SSTR3 SSTR4 SSTR5 ST3GAL3 ST6GAL1 STAT1 STAT3 STAT6 STK10 STK16 STK17A STK17B STK38 STK39 STS SYK TAAR1 TACR1 TACR2 TACR3 TAOK2 TAS2R31 TBK1 TBXA2R TBXAS1 TDP1 TDP2 TEK TERT TGFB1 TGFBR1 TGFBR2 TGM1 TGM2 TH THRA THRB TK1 TK2 TKT TLR4 TLR7 TLR8 TLR9 TMIGD3 TMPRSS11D TNF TNK2 TNKS TNKS2 TNNC1 TNNI3 TNNI3K TNNT2 TOP1 TOP2A TPMT TPSAB1 TRHR TRIM68 TRPA1 TRPC3 TRPC6 TRPM8 TRPS1 TRPV1 TRPV4 TSPO TTK TTL TTR TUBB1 TUBB3 TXK TYK2 TYMP TYMS TYR TYRO3 UBA2 UBLCP1 UGCG UGT2B7 UPP1 UQCRB VARS1 VAV1 VCAM1 VCP VDR VEGFA VHL WDR5 WEE1 WNT3A XBP1 XDH XIAP XPO1 YARS1 YES1 YWHAG

Column: Table1.xlsx-5_Nodes_Information-Unnamed_7; Table1.xlsx-5_Nodes_Information-Unnamed_15
Genes (1177): AAK1 ABAT ABCB1 ABCC1 ABCC9 ABCG2 ABL1 ACACB ACE ACHE ACKR3 ACLY ACP1 ACVR1 ACVRL1 ADA ADAM10 ADAM17 ADAM9 ADAMTS4 ADAMTS5 ADCY1 ADCY5 ADK ADORA1 ADORA2A ADORA2B ADORA3 ADRA1A ADRA1B ADRA1D ADRA2A ADRA2B ADRA2C ADRB1 ADRB2 ADRB3 ADRM1 AGL AGPAT2 AGTR1 AHCY AHR AKR1A1 AKR1B1 AKR1B10 AKR1C1 AKR1C2 AKR1C3 AKR1C4 AKT1 AKT2 AKT3 ALDH1A1 ALDH2 ALK ALOX12 ALOX15 ALOX15B ALOX5 ALOX5AP ALPG ALPL AMD1 AMPD2 AMPD3 AMY1A ANPEP AOC3 APEX1 APH1A APH1B APP AR ARG1 ASAH1 ATM ATP12A ATP2A1 ATR AURKA AURKB AURKC AVPR1A AVPR1B AVPR2 AXL BACE1 BACE2 BAD BAX BCAT2 BCHE BCL2 BCL2A1 BCL2L1 BDKRB1 BDKRB2 BET1L BIRC3 BLK BMP1 BMP4 BMX BRAF BRD2 BRD3 BRD4 BRPF1 BRS3 BTK C2 C3 C5AR1 CA1 CA12 CA13 CA14 CA2 CA3 CA4 CA5A CA5B CA6 CA7 CA9 CACNA1B CACNA1C CACNA1H CACNA2D1 CALCA CALCRL CALM1 CAMK1 CAMK2B CAMK2D CAMK4 CAPN1 CAPN2 CAPN9 CAPNS1 CASK CASP1 CASP2 CASP3 CASP6 CASP7 CASP8 CASR CBR1 CBX4 CBX7 CCKAR CCKBR CCNA1 CCNA2 CCNB1 CCNB2 CCNB3 CCNC CCND1 CCND2 CCND3 CCNE1 CCNE2 CCNH CCNT1 CCR1 CCR3 CCR4 CCR5 CCR9 CD38 CD81 CDA CDC25A CDC25B CDC25C CDC42 CDC42BPA CDC7 CDK1 CDK2 CDK3 CDK4 CDK5 CDK5R1 CDK6 CDK7 CDK8 CDK9 CDKL3 CDKL5 CES1 CES2 CETP CFD CFTR CHEK1 CHEK2 CHRM1 CHRM2 CHRM3 CHRM4 CHRM5 CHRNA2 CHRNA3 CHRNA4 CHRNA5 CHRNA7 CHRNB2 CHRNB4 CHRND CHRNE CHUK CILK1 CISD1 CLK1 CLK2 CLK3 CLK4 CMA1 CNOT7 CNR1 CNR2 COMT COQ8B CPA1 CPA3 CPT1A CPT2 CREBBP CRHR1 CSF1R CSK CSNK1A1 CSNK1D CSNK1G1 CSNK1G2 CSNK2A1 CSNK2A2 CTNNB1 CTRC CTSA CTSB CTSD CTSE CTSG CTSH CTSK CTSL CTSS CTSV CX3CR1 CXCR1 CXCR2 CXCR3 CXCR4 CYP11B1 CYP11B2 CYP17A1 CYP19A1 CYP1A1 CYP1A2 CYP1B1 CYP24A1 CYP26A1 CYP27B1 CYP2C19 CYP2C9 CYP2D6 CYP3A4 CYP51A1 CYSLTR1 DAO DAPK1 DAPK2 DAPK3 DBF4 DCK DCTPP1 DDX3X DGAT1 DHCR7 DHFR DHODH DMPK DNAJC21 DNM1 DNMT1 DNTT DPP4 DPP7 DRD1 DRD2 DRD3 DRD4 DRD5 DSTYK DUSP1 DUSP3 DUT DYRK1A DYRK1B DYRK2 EBP ECE1 EDNRA EDNRB EEF2K EGFR EGLN1 EHMT1 EHMT2 EIF1B EIF2AK3 EIF4A1 EIF4E EIF4H ELANE ELOVL6 ENPP1 EP300 EPAS1 EPHA1 EPHA2 EPHA3 EPHA4 EPHA5 EPHA6 EPHA7 EPHA8 EPHB1 EPHB2 EPHB3 EPHB4 EPHX1 EPHX2 ERBB2 ERBB4 ERCC5 ERN1 ESR1 ESR2 ESRRA ESRRB EZH2 EZR F10 F11 F2 F2R F2RL1 F3 F7 F9 FAAH FABP1 FABP2 FABP3 FABP4 FABP5 FADS1 FAP FASN FBP1 FCER2 FDFT1 FEN1 FER FES FFAR1 FGF1 FGF2 FGFR1 FGFR2 FGFR3 FGFR4 FGR FKBP1A FLT1 FLT3 FLT4 FNTA FNTB FOLH1 FPR1 FPR2 FTO FUCA1 FURIN FUT4 FUT7 FYN G6PD GAA GABBR1 GABBR2 GABRA1 GABRA2 GABRA3 GABRA5 GABRA6 GABRB2 GABRB3 GABRG2 GABRR1 GAK GALR1 GALR2 GAPDH GBA1 GBA2 GC GCGR GCK GHSR GLI1 GLI2 GLO1 GLRA1 GLRA2 GLUL GOSR1 GPBAR1 GPR119 GPR139 GPR18 GPR35 GPR55 GPR84 GPR88 GRB2 GRIA1 GRIA2 GRIA4 GRIK1 GRIK2 GRIK5 GRIN1 GRIN2A GRIN2B GRK1 GRK2 GRK3 GRK5 GRK6 GRK7 GRM1 GRM2 GRM3 GRM4 GRM5 GRM6 GRM7 GRM8 GSK3A GSK3B GSR GSTA1 GSTM1 GSTM2 GSTP1 GUSB GYS1 GZMB HAO1 HCAR2 HCK HCRTR1 HCRTR2 HDAC1 HDAC10 HDAC11 HDAC2 HDAC3 HDAC4 HDAC5 HDAC6 HDAC7 HDAC8 HDAC9 HEXA HEXB HIF1A HIPK2 HIPK3 HIPK4 HK1 HK2 HLA-A HLA-DRB1 HLCS HMGCR HNF4A HNMT HPGD HPGDS HPRT1 HPSE HRAS HRH1 HRH3 HRH4 HSD11B1 HSD11B2 HSD17B1 HSD17B14 HSD17B2 HSD17B3 HSP90AA1 HSP90AB1 HSP90B1 HSPA5 HSPA8 HTR1A HTR1B HTR1D HTR2A HTR2B HTR2C HTR3A HTR6 HTR7 HTT HUNK IARS1 ICAM1 ICMT IDE IDH1 IDO1 IGF1R IGFBP1 IGFBP2 IGFBP3 IGFBP4 IGFBP5 IGFBP6 IKBKB IKBKE IL1B IL2 IL6 IL6ST ILK IMPDH1 IMPDH2 INCENP INMT INSR IRAK1 IRAK4 ITGA2B ITGA4 ITGA5 ITGAL ITGAV ITGB1 ITGB2 ITGB3 ITK JAK1 JAK2 JAK3 JUN KAT2B KCNA3 KCNA5 KCNE1 KCNH2 KCNK3 KCNK9 KCNMA1 KCNN1 KCNN2 KCNN3 KCNQ1 KDM1A KDM2A KDM3A KDM4A KDM4B KDM4C KDM4D KDM4E KDM5A KDM5B KDM5C KDM6B KDR KIF11 KISS1R KIT KLK1 KLK2 KLK3 KLK5 KLKB1 LARS1 LCK LDHA LDHB LDLR LGALS3 LGALS4 LGALS7 LGALS8 LGALS9 LIMK1 LIMK2 LIPC LIPE LIPG LNPEP LRP6 LRRK2 LSS LTA4H LTB4R LYN LYPLA2 MAK MAN2A1 MANBA MAOA MAOB MAP2 MAP2K1 MAP2K2 MAP2K3 MAP2K4 MAP2K5 MAP2K6 MAP2K7 MAP3K1 MAP3K11 MAP3K12 MAP3K13 MAP3K14 MAP3K15 MAP3K20 MAP3K5 MAP3K6 MAP3K8 MAP3K9 MAP4K4 MAPK1 MAPK10 MAPK11 MAPK12 MAPK13 MAPK14 MAPK3 MAPK8 MAPK9 MAPKAPK2 MAPKAPK5 MAPT MARK1 MARK2 MAST1 MAST3 MB MBD2 MC1R MC3R MC4R MC5R MCHR1 MCL1 MDM2 MDM4 ME1 MELK MERTK MET METAP1 METAP2 MGAM MGAT3 MGLL MGMT MIF MKNK1 MKNK2 MLNR MLX MME MMP1 MMP10 MMP12 MMP13 MMP14 MMP15 MMP16 MMP2 MMP25 MMP26 MMP3 MMP7 MMP8 MMP9 MOGAT2 MPEG1 MPG MPI MPO MT-CO2 MT-ND4 MTAP MTNR1A MTNR1B MTOR MYLK MYLK2 NAAA NAE1 NAMPT NAT1 NCEH1 NCOR1 NCOR2 NCSTN NDRG1 NEK1 NEK2 NEK6 NFE2L2 NFKB1 NISCH NLRP3 NMT1 NMUR1 NMUR2 NOS1 NOS2 NOS3 NOX1 NOX4 NPC1L1 NPEPPS NPY1R NPY2R NPY4R NPY5R NQO1 NQO2 NR1H2 NR1H3 NR1H4 NR1I2 NR1I3 NR3C1 NR3C2 NR4A1 NRAS NTRK1 NTRK2 NTSR1 NTSR2 NUAK1 NUB1 NUDT1 OAT ODC1 OGA OGT OPRD1 OPRK1 OPRL1 OPRM1 OXSR1 OXTR P2RX3 P2RX7 P2RY1 P2RY12 PABPC1 PAK1 PAK2 PAK3 PAK4 PAM PANK3 PAOX PARP1 PARP10 PARP2 PARP3 PBK PCNA PCSK7 PDCD4 PDE10A PDE11A PDE1B PDE2A PDE3A PDE3B PDE4A PDE4B PDE4C PDE4D PDE5A PDE6A PDE7A PDE9A PDF PDGFRA PDGFRB PDK1 PDPK1 PDYN PER2 PFKFB3 PGA5 PGC PGD PGF PGGT1B PGK1 PGR PHF8 PHKG2 PI4KB PIK3C2A PIK3C2G PIK3CA PIK3CB PIK3CD PIK3CG PIK3R1 PIM1 PIM2 PIM3 PIN1 PIP4K2C PIP5K1C PITRM1 PKN1 PKN2 PLA2G10 PLA2G1B PLA2G2A PLA2G4A PLA2G5 PLA2G7 PLAA PLAT PLAU PLCG1 PLEC PLG PLK1 PLK3 PLK4 PNMT PNP POLA1 POLB POLR1A PON1 PPARA PPARD PPARG PPIA PPM1A PPM1B PPOX PPP1CA PPP1CC PPP2CA PPP5C PRCP PREP PRF1 PRKAA2 PRKACA PRKCA PRKCB PRKCD PRKCE PRKCG PRKCH PRKCI PRKCQ PRKCZ PRKD1 PRKD3 PRKDC PRKG2 PRLHR PRMT1 PROKR1 PRP4K PRPF4 PRSS1 PRSS3 PSEN1 PSEN2 PSENEN PSMA1 PSMA2 PSMA3 PSMA4 PSMA5 PSMA6 PSMA7 PSMA8 PSMB1 PSMB10 PSMB11 PSMB2 PSMB3 PSMB4 PSMB5 PSMB6 PSMB7 PSMB8 PSMB9 PSMC1 PSMC2 PSMC3 PSMC4 PSMC5 PSMC6 PSMD1 PSMD11 PSMD12 PSMD13 PSMD14 PSMD2 PSMD3 PSMD4 PSMD6 PSMD7 PSMD8 PTAFR PTGDR PTGDR2 PTGER1 PTGER2 PTGER3 PTGER4 PTGES PTGFR PTGIR PTGS1 PTGS2 PTK2 PTK2B PTK6 PTPN1 PTPN11 PTPN13 PTPN2 PTPN22 PTPN6 PTPRA PTPRC PTPRF PTPRS PYGL PYGM QPCT QPCTL QRFPR RAC1 RAF1 RARA RARG RASGRP3 RBBP9 RBP4 RELA REN RET RHOA RNASE1 RNASE2 ROCK1 ROCK2 RORA RORC ROS1 RPS6KA1 RPS6KA2 RPS6KA3 RPS6KA4 RPS6KA5 RPS6KB1 RPS6KB2 RXRA S1PR1 S1PR2 S1PR3 S1PR5 SAE1 SBK1 SCARB1 SCD SCN10A SCN2A SCN3A SCN4A SCN5A SCN8A SCN9A SELE SELP SEM1 SERPINA6 SERPINE1 SETD7 SF3B3 SGK1 SHBG SHH SI SIGMAR1 SIRT1 SIRT2 SLC10A1 SLC10A2 SLC13A5 SLC15A1 SLC16A1 SLC18A2 SLC18A3 SLC1A1 SLC1A3 SLC22A12 SLC22A2 SLC22A6 SLC25A18 SLC27A1 SLC27A4 SLC28A2 SLC28A3 SLC29A1 SLC2A1 SLC2A2 SLC2A3 SLC47A1 SLC5A1 SLC5A2 SLC5A4 SLC6A1 SLC6A11 SLC6A13 SLC6A2 SLC6A3 SLC6A4 SLC6A5 SLC6A9 SLC8A1 SLC9A1 SMARCA2 SMO SMYD2 SNCA SNRK SOAT1 SOAT2 SORD SPHK1 SPHK2 SQLE SRC SRD5A1 SRD5A2 SREBF2 SSTR1 SSTR2 SSTR3 SSTR4 SSTR5 ST3GAL3 ST6GAL1 STAT1 STAT3 STAT6 STK10 STK16 STK17A STK17B STK38 STK39 STS SYK TAAR1 TACR1 TACR2 TACR3 TAOK2 TAS2R31 TBK1 TBXA2R TBXAS1 TDP1 TDP2 TEK TERT TGFB1 TGFBR1 TGFBR2 TGM1 TGM2 TH THRA THRB TK1 TK2 TKT TLR4 TLR7 TLR8 TLR9 TMIGD3 TMPRSS11D TNF TNK2 TNKS TNKS2 TNNC1 TNNI3 TNNI3K TNNT2 TOP1 TOP2A TPMT TPSAB1 TRHR TRIM68 TRPA1 TRPC3 TRPC6 TRPM8 TRPS1 TRPV1 TRPV4 TSPO TTK TTL TTR TUBB1 TUBB3 TXK TYK2 TYMP TYMS TYR TYRO3 UBA2 UBLCP1 UGCG UGT2B7 UPP1 UQCRB VARS1 VAV1 VCAM1 VCP VDR VEGFA VHL WDR5 WEE1 WNT3A XBP1 XDH XIAP XPO1 YARS1 YES1 YWHAG

Column: Table1.xlsx-6_MA-related_Targets-MA-related_targets_in_databases
Genes (35): ABCB1 ABCB11 ABCC2 ALB AR BCHE CACNA1A CACNA1C CACNA1D CACNA1F CACNA1S CACNB1 CACNB2 CACNB3 CACNB4 CD3E CYP11B1 CYP11B2 CYP2B6 CYP2C8 CYP3A4 EPCAM ESR1 ESR2 FCGR1A FCGR2A FCGR3A FCGR3B NR1I2 NR3C1 NR3C2 ORM1 ORM2 PGR SLCO1A2

Column: Table1.xlsx-6_MA-related_Targets-Unnamed_1
Genes (374): ABL1 ACE ACTA1 ACTA2 ACTC1 ADA AFP AKT1 AKT2 ALB ALK ANGPT2 APC AR ARAF ARID1A ARID2 ASPH ATM ATP1A2 ATRX AURKA AXIN1 AXIN2 B2M BAP1 BARD1 BAX BCL10 BCL2 BCL2L1 BCL6 BIRC5 BMPR1A BRAF BRCA1 BRCA2 BUB1B CALB2 CALCA CALCRL CAMTA1 CASP10 CASP3 CASP8 CBL CCBE1 CCL2 CCND1 CCR6 CD274 CD34 CD36 CD4 CD44 CD68 CDH1 CDH2 CDK2 CDK4 CDK6 CDKN1A CDKN1B CDKN2A CDKN2B CDKN3 CEACAM3 CEACAM5 CHEK2 CHGA CHRNA1 CLCN7 COL1A1 COL2A1 CREBBP CRP CSF1 CSF1R CSF2 CSF3 CTLA4 CTNNA1 CTNNB1 CTSA CXCL12 CXCL8 CXCR4 DES DHCR24 DHFR DICER1 DIS3L2 DMBT1 DNAH9 DNMT1 DNMT3A EGF EGFR ENO2 EP300 EPCAM EPHB4 EPO ERBB2 ERBB3 ERBB4 ERCC2 ERCC4 ERCC5 ERCC6 ESR1 ETV6 EWSR1 EZH2 F2 F3 FANCA FANCC FANCD2 FANCG FANCI FAS FASLG FBXW7 FGF2 FGFR1 FGFR2 FGFR3 FGFR4 FH FLT1 FLT3 FLT4 FN1 FOXC2 FOXM1 FOXO1 FOXP3 FUS FZD6 G6PD GALNT14 GATA1 GBA1 GNA11 GNAQ GNAS GPC3 GPT GUSB H2AC18 H3-3A HBA1 HBA2 HBB HFE HGF HIF1A HLA-DRB1 HMGB1 HMMR HNF1A HNF1B HRAS HSP90AA1 ICAM1 IDH1 IDH2 IFNA1 IFNA2 IFNG IGF1 IGF1R IGF2 IGF2R IGH IL10 IL1B IL1RN IL2 IL2RA IL4 IL6 IL7R ITGB1 JAK2 JUN KDR KEAP1 KIT KITLG KLF6 KMT2D KRAS KRT19 KRT20 KRT5 KRT7 L1CAM LARS2 LATS1 LATS2 LBR LGALS3 LRRC56 LZTR1 MAP2K1 MAP2K2 MAPK1 MAPK3 MC1R MDFIC MDM2 MECOM MEFV MEN1 MET MGMT MITF MKI67 MLANA MLH1 MMP1 MMP14 MMP2 MMP9 MSH2 MSH3 MSH6 MSLN MSR1 MT-CYB MTAP MTOR MUC1 MUC16 MUC2 MUC4 MUC5AC MUC6 MUTYH MYC MYCN MYD88 MYH7 NBN NEB NEU1 NF1 NF2 NFE2L2 NKX2-1 NLRP3 NOS2 NOTCH1 NRAS NSD1 NTRK1 PALB2 PAX5 PCNA PDGFB PDGFRA PDGFRB PDGFRL PDPN PGR PIEZO1 PIGA PIK3C2A PIK3CA PIK3CG PIK3R1 PLAU PMM2 PMS2 PPARG PPM1D PRKN PSG2 PTCH1 PTEN PTGS2 PTHLH PTPN11 PTPRC RAC1 RAD50 RAD51C RAD51D RAF1 RAPSN RASA1 RASSF1 RB1 RECQL4 REN RET RHOA RIT1 RPL15 RRAS2 RUNX1 RYR1 RYR3 S100B SCN1A SCN5A SDHB SDHC SDHD SEC23B SERPINA11 SERPINA3 SERPINE1 SETD2 SF3B1 SF3B2 SHC1 SKP2 SLC26A3 SLC2A1 SMAD4 SMARCA2 SMARCA4 SMARCB1 SOD2 SOS1 SPP1 SRC SST STAT1 STAT3 STAT6 STK11 SYP TCIRG1 TERT TET2 TGFA TGFB1 TGFBR2 THSD1 TIMP2 TLR2 TLR4 TNF TNFRSF10B TNFRSF1A TNFRSF8 TNFSF10 TNFSF11 TP53 TSC1 TSC2 TUG1 TYMS TYR U2AF1 VDR VEGFA VEGFC VHL VIM WRAP53 WRN WT1 WWOX XIAP XPO1 XRCC3 YAP1 ZEB1 ZEB2

Column: Table1.xlsx-6_MA-related_Targets-Unnamed_2
Genes (17): BRAF CACNA1S CDK4 CDKN2A DMBT1 LARS2 MC1R MCTS1 MFHAS1 MITF MTAP POT1 RYR1 STK11 TERT TYR XRCC3

Column: Table1.xlsx-6_MA-related_Targets-Unnamed_3
Genes (130): ADAM12 ADAM2 ADAM9 AKAP9 ANXA1 ANXA2 APOA4 ATG7 ATP6V0A2 BAX BLOC1S6 BNIP1 CACNA1C CACNA1D CACNA1F CACNA1H CACNA1S CACNA2D1 CACNB1 CACNB3 CACNG1 CAPN2 CASP1 CATSPER1 CAV2 CD38 CD4 CD44 CD9 CDON CHIC1 CHIC2 CHRFAM7A CHUK CLN3 CLPB COG4 CRISP1 CRMP1 CYP26C1 DMBT1 DOC2B DPYD DPYS DPYSL2 DPYSL3 DPYSL4 DPYSL5 DYRK1B EEA1 FAU FOXP1 GCA GNAI3 GOSR2 GPX1 GPX3 GPX4 HS3ST6 HYAL4 IRAG2 IZUMO1 JAK2 KCNH1 L3MBTL1 LHFPL1 LHFPL2 LHFPL3 LHFPL5 LHFPL6 LNP1 MCTS1 MFHAS1 MFN1 MFN2 MTR MYH9 MYMK MYMX NAPA NAPG NECTIN2 NELFCD NEO1 NOS1 NOX5 NPLOC4 OPA1 OTOF PLA2G4A POMZP3 PRDX3 PTS QDPR RAB3A RAB8A RABEP1 RABIF RIMS1 RLF ROPN1B SDF2L1 SERPINA5 SETMAR SH3GL1 SMARCB1 SNAP23 SNAP29 SPAM1 STAP1 STX11 STX2 STX3 STX4 STX6 TFPT TIE1 UBA52 UFD1 USO1 USP6 VAMP3 VAMP7 VAMP8 VAPA VAV3 VCPIP1 VPS33B VTI1B YRDC

Column: Table1.xlsx-6_MA-related_Targets-DEGs_of_MA_in_GEO_database
Genes (751): AANAT ACAP1 ACER1 ACKR1 ACOT12 ACP2 ACSBG1 ACSM2B ACTG2 ACTL8 ACTN3 ADAMTS14 ADAMTS20 ADAMTS4 ADAP2 ADCY5 ADGRA1 ADGRD1 ADGRE1 ADGRE2 ADGRE3 ADGRF5 ADGRL4 ADM5 AGO2 AIF1 AIFM3 AIM2 AKR1C1 AKR1C2 AKR1C4 AKR1D1 ALDH1A2 ALOX5AP AMZ1 ANGPT2 ANO4 ANXA8 ANXA8L1 AOAH AP2S1 APBB1 APBB1IP APOC1 APOC2 APOC4 APOE APOLD1 ARHGAP9 ARHGDIG ARL5B ARL5C ARTN ASB5 ASCL3 ASIP ATP1B2 ATP6V0A1 AZU1 B3GALT2 B9D1 BACH1 BANF2 BARX1 BCHE BCL3 BDKRB1 BIN2 BNC1 BPIFA3 BPIFB6 BTN1A1 C14orf39 C17orf67 C1QC C1QTNF9 C1QTNF9B C1orf105 C20orf141 C2CD4B C3AR1 C7 C8orf34 C9orf57 CABCOCO1 CADM3 CALML6 CAPZA3 CCDC144A CCDC196 CCDC80 CCDC83 CCDC85A CCIN CCL25 CCNE1 CCR1 CCR3 CCR5 CD14 CD180 CD1D CD2 CD209 CD300A CD33 CD34 CD37 CD3G CD4 CD48 CD68 CD84 CDH5 CDRT15 CDY1 CDY1B CDY2A CDY2B CEACAM19 CFAP45 CGREF1 CHAC1 CHAD CHD5 CHRNE CHST13 CIDEB CIMAP2 CIROZ CKAP2 CKMT2 CLCA4 CLCF1 CLDN20 CLDN4 CLDN5 CLEC10A CLEC12A CLEC12B CLEC14A CLEC4A CLEC7A CLSTN2 CMKLR1 CNBD1 CNTD1 CNTNAP3 COL10A1 COL11A1 COL15A1 COL4A1 COL5A3 COL6A3 COL9A2 COX7A1 COXFA4L2 CPVL CPXCR1 CR1 CRB2 CRCT1 CRISPLD1 CRYBB2 CSF2RA CSPG4 CST2 CSTA CTSC CTSL CYB5R4 CYP2A13 CYP2S1 CYP39A1 CYP7A1 CYTH4 CYTIP DDX53 DEFB107A DEFB107B DENND2C DGAT2 DHRS3 DLL4 DMRT1 DMRTC2 DMXL2 DNAAF6 DNAH11 DNAH14 DNAH8 DNAJB8 DOCK11 DOCK2 DOCK8 DOK2 DOK3 DPPA5 DPYD DRC5 DRC9 DRD5 DSC3 DSG3 DSP DUX1 DUX3 DUX5 DYDC1 EBF1 EBF2 EBF3 EBLN2 ECSCR EDARADD EEIG2 EMB EMCN EMP3 ENPEP ENPP6 ENTPD3 ERMN ESAM ESM1 ETS1 EVI2A EVI2B EYA1 F2RL1 F5 FABP4 FAM162B FAM163A FAM170A FAM221B FAM228A FAM229A FAM241A FAM47C FCGR2B FCGR2C FCGR3A FCGR3B FCN1 FCN3 FCRLB FDCSP FFAR2 FFAR4 FGD3 FGF23 FILIP1 FLRT3 FLT1 FMO2 FOXD2 FOXS1 FPR1 FPR3 FRRS1 FSD2 FSIP2 FXYD5 FYB1 GABRG2 GAL3ST2 GAL3ST3 GALNT9 GARIN2 GAS7 GATA5 GBA1 GBGT1 GCGR GCKR GCM1 GCNA GCSAML GFI1B GFRA4 GIMAP2 GIMAP7 GJA10 GLI4 GLYCTK GNG2 GNRH1 GPA33 GPBAR1 GPR101 GPR141 GPR148 GPR34 GPR52 GPR85 GPRC5D GPRIN3 GPSM3 GPX2 GSG1 GSTO1 GUCY2F GZMA GZMH GZMM H1-8 H3C1 H3C3 HAPLN3 HAVCR2 HEPACAM2 HES4 HK3 HOXA1 HOXA2 HOXA3 HOXA4 HOXA5 HOXA7 HOXA9 HOXC5 HOXD10 HRG HS3ST4 HSD17B11 HSD17B2 HSD17B6 HSPA1L HTR2C IFI27L2 IFI30 IFNG IGFBP6 IGSF6 IL11 IL23A IL3RA IL4I1 INPP5D IRAG1 IRAK1 IRAK3 ISL1 ITGA7 ITGA8 ITGAM ITGB2 ITIH3 ITPKC IZUMO1 JAML JMJD7 JMJD7-PLA2G4B KCNAB2 KCNH5 KCNH8 KCNK1 KCNQ1 KCNV2 KIF21B KIR2DL3 KLKB1 KMT2A KNCN KNDC1 KRT13 KRT86 KRTAP1-5 KRTAP4-6 KYNU LAIR1 LAMA2 LAMP5 LAT2 LBX1 LCE2B LDHAL6B LDHD LEFTY1 LEFTY2 LGALS4 LGI1 LHX3 LHX8 LIF LILRA2 LILRA5 LILRA6 LILRB1 LILRB2 LILRB3 LIPA LMO2 LMOD1 LMOD2 LOC100507221 LOXL3 LPA LRRC25 LRRC3 LRRC36 LRRC73 LRRN4 LRTM1 LSMEM2 LSP1 LST1 LVRN LY9 LYL1 LYZ MAEL MAGEA3 MAGEA6 MAK MAP2 MARCO MAS1 MBTPS2 MCAM MCOLN1 MEP1B MFSD1 MGAM MIA2 MILR1 MKRN3 MMD MMP13 MMP17 MMP20 MMP24 MNDA MOGAT1 MPEG1 MPP1 MRC1 MS4A2 MS4A4A MSR1 MT1E MT1H MT1X MYF5 MYH11 MYO1F MYRF NAGPA NCF1 NCF2 NCKAP1L NCKAP5 NCOR2 NDST3 NEFL NEIL2 NES NEU2 NEUROD4 NEUROG1 NFAM1 NKAIN3 NKG7 NKX2-3 NKX2-8 NKX6-1 NLRP3 NNAT NOL4 NOTUM NPL NPM2 NPTX1 NPY1R NRSN1 NRTN NT5M NUP62 OLFM4 OLR1 OR10H3 OR2B2 OR6B1 OR8B8 ORC1 ORMDL3 OSCAR OTULINL OVOL1 P2RX1 P2RX7 P2RY13 P2RY4 PALMD PAPOLB PARVG PCBP3 PCDH17 PCDH18 PCDH20 PCED1B PCOLCE2 PDE3B PDE4DIP PHKG2 PHLPP1 PHYHIP PIEZO2 PIK3AP1 PIK3R2 PIRT PKIA PKN3 PLA2G4D PLCB2 PLN PLPPR1 PLPPR5 PLVAP PNMA2 POPDC2 PPDPFL PPFIA2 PPM1E PPP1R14A PPP4R4 PRAM1 PRIM1 PRKCB PRLHR PRM2 PROCR PROZ PRR20A PRR20B PRR20C PRR20D PRR20E PRR5 PRRX1 PRSS54 PSAP PSG4 PSG6 PTCHD1 PTGIS PTH PTN PTPRCAP PTX3 PXDNL PXT1 PYCARD RAB37 RAB38 RAC2 RAMP3 RAPSN RASA2 RAVER2 RBPJL RCVRN RDH5 REG1B REG3G RENBP RFLNA RHBG RHCG RHOU RND2 RNF157 RPE65 RSPH4A RTN1 SAMD3 SASH3 SCN10A SCN4A SCNN1B SCUBE1 SCUBE2 SEBOX SEC31B SELP SELPLG SEMA3G SFRP2 SH2D1A SH3KBP1 SIGLEC1 SIGLEC11 SIGLEC16 SIGLEC7 SIGLEC9 SIRPB1 SIRPG SIX4 SLA SLA2 SLAMF8 SLAMF9 SLC12A8 SLC18A3 SLC22A15 SLC22A3 SLC24A4 SLC26A4 SLC28A1 SLC28A2 SLC29A3 SLC35E3 SLC37A2 SLC38A11 SLC38A3 SLC38A4 SLC39A3 SLC43A2 SLC44A4 SLC46A2 SLC47A1 SLC7A7 SLIT3 SLN SMR3A SMR3B SOCS2 SP140 SP8 SPACA1 SPAG6 SPANXA1 SPANXA2 SPANXB1 SPANXC SPARCL1 SPATA16 SPATA22 SPATA31F3 SPDYA SPI1 SPIN2A SPINT1 SPO11 SPRN SPRR2B ST3GAL5 ST6GALNAC3 STATH STMN2 SUCNR1 SV2C SYCE1 SYCE3 SYCP3 SYNE3 SYNPO2 TAAR1 TAF5 TAFA4 TAS1R2 TAS2R1 TAS2R8 TBC1D28 TBL1Y TBX18 TCEAL2 TCEAL8 TCHH TCIM TEDDM1 TEKT3 TEX36 TEX44 TFAP2D TFEC TGIF2LY TH THBS4 TIGD6 TIMD4 TIPE2 TKTL1 TLL1 TLR2 TLR6 TLR8 TLX3 TM4SF18 TMEM119 TMEM121B TMEM150B TMEM156 TMEM255A TMEM31 TMEM52B TNIK TP53BP2 TPO TREM1 TRIM51 TRPC6 TSPAN32 TSPAN4 TSPO2 TTYH2 UGT1A1 UGT1A3 UGT1A5 UGT1A6 UGT1A8 UGT1A9 UGT3A1 UNC5D VENTX VIP VIPR1 VMO1 VN1R4 VN1R5 VSIG10L VSIG4 VSNL1 VSTM2L VTN VWDE VWF WDFY4 WFDC1 WFDC10B WFDC11 WFDC13 WNT9A XCR1 YJEFN3 YY2 ZC3H12D ZFHX4 ZFP41 ZMAT4 ZNF157 ZNF214 ZNF385D ZNF442 ZNF491 ZNF717 ZNF763 ZNF780A ZNF780B ZSWIM2
